Source: Rummagene, which extracts columns of genes from supplementary tables. Genes are given as human symbols even where the study used another organism, and not in the table's order.

Genes (340): SLC10A1, PTGIS, EPB41L4B, UGP2, EGR2, SYTL5, LILRB5, SKA3, TMPRSS4, SCP2, CAT, PHF19, LPA, TMEM25, FMO3, FATE1, TDO2, FLRT2, MARCHF1, RAB34, CKS1B, ALDH1A3, PCK2, ANKRD55, PPOX, PCK1, ABCC5, MAN1C1, SAA1, CDK5R1, SNAP25, CSRNP1, LTK, CBS, ADRA2B, SLC9A9, LRRN3, NTF3, EPHB1, CTNNA3, CIART, ST6GAL2, PPP1R3B, OGDHL, SLC31A2, PDK4, UGT2B10, MACIR, CXCL12, IGF1, PLEKHH1, STEAP3, FTCD, CSPG5, MAMDC2, SGO2, PRUNE2, SLC2A2, RNF152, PSRC1, B3GALT2, MYEF2, AKR1D1, CSAD, LRP12, L3MBTL1, F8, DNMT3A, GCNT3, MFAP3L, FOSB, ALB, KCNJ11, NAA11, CCNE1, RACGAP1, GLOD5, IFI44L, SOX4, C1S, DUSP10, SANBR, EPHA2, CBX2, MXRA5, PDE7B, GLDN, PCDH9, CYP8B1, PDCD1LG2, DLG2, SLC39A10, LDHD, COL24A1, ETFDH, GATA3, PYCR1, KLHL15, KIF24, CLVS1, TESMIN, SOCS3, TMC7, CD302, GNPNAT1, JDP2, HOXA3, PLCXD3, CDKN2A, KLRD1, SLC38A2, LONRF1, FHL1, PRKAR2B, ARHGAP33, BMPER, SLC36A1, SORL1, EYA4, TMEM100, GGT5, CPEB3, SLC17A2, IQCC, CBFA2T3, ACSM5, EME1, FAM241B, PPP1R9A, PCDHB16, EDNRB, TIAM1, EFHD1, STEAP4, ABAT, PCDHA1, TAGAP, DEPDC1, KCTD1, TRIM6, LDLR, C6, PTHLH, LAPTM4B, APOA1, LCAT, NR4A3, SULT2A1, CDCA4, EGLN3, CHEK1, ITGA2, IP6K3, IER2, FGL2, MBNL2, KANK4, PTGER2, GPHN, CDC25A, STARD5, MYBL1, SYNE1, SHBG, ABCA8, TYRO3, HMGA2, P2RY13, THRSP, SDC4, SLC38A4, PFKFB4, RHPN1, SIK1, KIF23, IL7R, KIF7, FOXO1, CDC7, FMO2, PSPH, CLEC1B, IL33, PITPNM3, CD69, CYP4V2, RET, DLG5, TTLL1, ZFAND5, GNE, GLYATL1, VIPR1, SCML4, AKR7A3, ANGPTL6, GPM6A, MSRA, STX1A, STAB2, DIAPH3, LPCAT1, FGA, POLE2, C1RL, MYO19, ADH1B, THBD, TMEM74, ARHGAP10, RNF24, TEDC2, GPD1L, IRF4, ACADL, EPHX2, TMEM26, SLC35D1, TLCD4, ZNF71, SLCO2B1, HAAO, AXL, C1QTNF6, APOL1, ACAT1, GPR146, NR4A1, ZFPM2, CEP55, CYP3A4, SLAIN1, PDGFRA, GULP1, MDGA2, RETREG1, KLF4, PLGLB2, PGM1, DUSP2, RAD54B, CD1D, ZEB2, GALNT3, GCKR, CSMD1, HSD17B13, TLR4, TMEM220, EFNB3, MAN1A1, TDRKH, LIPG, PBLD, SPRYD4, TNF, LRRC1, SIX4, TTYH3, DPYS, MCL1, ZFP1, SLC1A1, TSPYL5, N4BP2L1, ASRGL1, ZNF681, CD226, ANXA10, ARHGAP28, SLC39A14, CDO1, GATM, KCNA3, CYP2B6, SLC14A1, TRAIP, MAP2, SPATS2, MAP3K9, PTN, AMPH, DUSP5, SIGLEC8, CXCL14, DBNDD2, SLC13A5, SERPINF2, FXN, CDC37L1, PELI2, SEMA4F, MPP2, FERMT2, MCC, MAMSTR, EOMES, RAD51AP1, ACSL1, ESR1, MYO1B, TNFSF11, MXD3, RNFT2, FXYD1, POC1A, LPIN2, ADK, ASPA, TCF21, CRIP3, AOX1, PPARGC1A, PLCB1, SLC27A2, SLC22A3, DBH, CD4, WNT10A, HS3ST3B1, TIGD5, HAND2, UGT2B7, DLK2, IGFBP4, LRRC55, GNAO1, SLC46A3, IL2RB, PLA2G4A, SLC8A1, PTTG1, SMC4, USP43, TPPP2, IGSF3, SORD, FHL2, TRIM59, E2F7
Column: Table_5.XLSX-table_S5-Unnamed_0
Caption: a score of 1.0–1.5, and 37 genes with a score of 0.5–1.0, were screened (**Table S5**)  The scoring table of differentially expressed genes  Click here for additional data file

Genes (28): ZNF607, RANBP17, FURIN, CHMP4A, TMEM106A, SRSF8, VPS35L, FAM221A, KIAA1143, ZNF816, FXYD1, ZNF354A, BBS5, ZNF845, ZNF844, OCIAD2, RAB3D, ZNF256, CDO1, LOC391322, ZSCAN18, ZNF808, B3GALT4, ZNF773, FES, FUZ, CCNJ, RBM23
Column: Table_2.XLSX-Sheet1-Gene
Caption: on methylation data in TCGA, we identified 51 significantly silenced genes (|Cor| > 0.7) (**Table S2**)  Epigenetically silenced genes  Click here for additional data file

Paper: PMC7330124
